Paper: PMC11384551 (part 7 of 7)
Gene lists read by software from the paper's tables and supplementary files (Rummagene). Names were converted to human gene symbols, whatever the organism studied; row order is not kept.

Column: NIHMS2017679-supplement-21.xlsx-Tmem_fetal_upregulated-Table_S9_Upregulated_genes_of_memory_T_cells_in_fetal_samples
Genes (1467): SPATS2L, RIOX2, PSMD2, COA8, DEF8, TSG101, DEK, ZNF326, SCRN3, ZFHX3, PRMT1, ZNF793, IPO4, CTU1, CISD1, MAP1LC3B, SUGT1, VCP, RBBP8, TRAF4, SPARC, TRIM24, ZNF580, OSBPL8, BAG1, IFI16, CBX3, KLHDC3, GET3, RFTN1, TPRG1L, SNRPB2, WIPI2, CAMK1, KCTD21, NIPSNAP2, NIT2, ZNRD2, TRMO, TOP2B, COPE, NSA2, RCC2, FBXO34, PDIK1L, PFDN6, PLEKHA2, STAG2, ATXN10, TTYH3, TCAF1, SIAH1, MED18, DYRK4, GLRX2, NELFE, NDUFS2, TIMM8B, CWC15, PGK1, KRAS, RTKN2, KDM1A, PKM, PDCL, CHAF1A, RIDA, TTI2, PSMD7, VPS36, NDUFB4, BCL7A, RHOG, NDUFB8, PNPLA4, EID1, CD82, SEC13, VANGL1, GNAQ, NANS, PAICS, ZNF174, AP3M2, HMGA1, RBPJ, EIF3I, OCIAD2, SSBP3, MTA3, COMMD9, SLU7, ACBD6, HSD17B10, PSMC6, ITM2A, SLC16A10, CLP1, SCO1, HMGB3, MSRB2, SAMD1, NDUFA9, CHCHD1, CLPP, COPB2, NOP14, EIF2B2, MSN, SNTA1, ZNF215, GLO1, HDGFL3, TUFM, ID3, KMT2B, DPP3, NUDT5, ZNF282, NUMBL, ZCCHC9, TWF2, MAP2K2, ADPRS, ZNF738, WDR45, S1PR1, OPN3, CXXC5, LUZP1, AASDHPPT, PAQR4, PRPF40A, SPTBN1, EMC7, IGFBP4, CLIC3, TRIP6, RFC1, NOA1, QPCT, EID2, MAGED2, ATP5PD, CPNE2, DGUOK, DOP1B, MPHOSPH10, CRYL1, LRRC42, BCL9L, HADHB, LGMN, BMS1, PSMA5, DUS1L, ZNF579, CDK7, NUFIP1, CDK5, NUSAP1, TSEN15, KMT5A, PRKCI, TBL2, SRA1, UQCRC1, HPF1, ARHGAP32, BRD8, SVIL, RBBP9, SOX4, FAM89B, MPV17, TCP11L2, VDR, PDE6G, CTSC, NDUFS6, PSMA3, ATP5MC3, BTBD6, SARDH, PFKP, UBA5, BID, SPATC1L, MAGOH, CUTC, NUDCD2, IMPACT, FDPS, UBE2M, PDCL3, CNPY4, KPNA2, ROCK2, DYNC2I2, MTURN, GART, PFDN2, HDDC2, TKT, PDK2, MYC, SYNCRIP, MFAP1, ABCB7, TES, SLC36A4, APPL1, LFNG, PDHB, FAM43A, PRAM1, TESC, RAMAC, PITPNA, RCL1, SNAPC1, NDUFS4, ADI1, PSMC1, SMAD3, PLAUR, CLNS1A, TMEM50A, PAK2, GGCT, IFT74, LMO4, NINJ1, IRGQ, TCEA3, TSR3, RPA1, HTATSF1, ACBD5, CD28, SMC3, DCPS, ARL14EP, SPHK1, CFAP20, MYL12B, NDUFA2, JUP, FHL3, FGFBP2, RALA, RAB13, PDCD5, DDX52, ARMCX6, KNSTRN, CFP, ZG16B, DYNC1LI1, CHST2, CENPX, PCBD2, IFT54, NME1, CCS, H2AJ, FHIT, ALYREF, RUFY1, SNW1, MPP1, RCC1, NCS1, ZNRF2, ZNF764, MPST, DECR1, CASP3, EBNA1BP2, DENND6B, LAPTM4B, GIPC1, GSTO1, METRNL, GSR, C1QBP, IER5, SLC4A1AP, CSNK2A2, PACS1, ARHGEF6, ZC3H8, ACTR8, COA7, SMOX, SERBP1, SKP2, SNX6, UBE2B, PDCD1, CPNE3, PUF60, GTF3C6, MIS18BP1, TAF10, CHMP2A, FIBP, RBFA, NDUFV2, EIF6, CKS1B, PKIA, TLN1, SLC25A28, PSMA1, POLR1D, IRS2, MSANTD3, SEPTIN6, CCDC50, IDH3G, FBLN7, TRIM5, ISOC2, ALKBH7, TEFM, FH, UBALD2, RTN3, NDUFAF2, VDAC3, NDUFS5, TUT4, KLF7, NTMT1, UCHL3, SF3B6, PMEPA1, CD300A, CYC1, TXNDC9, PRKACA, PSMD14, NREP, MPZL2, TMEM208, FEN1, MAGEF1, H1-2, H2BC15, RAB25, SLC25A3, DDX28, CUEDC2, ARL1, GBP2, PLIN2, EVA1B, MGMT, CASP6, CCDC25, SCML1, RYBP, DUSP14, RASSF8, DNTTIP1, TMED1, PIK3R1, ZNF480, GTPBP4, GCHFR, IGF2BP3, TTC32, SEPTIN7, TIGD5, TOP2A, YAE1, SRPK2, H2AC20, SRM, ASIC1, CIAO2B, ADK, NAA20, GNB1L, PPFIBP1, ANXA5, PRXL2B, PINK1, DNAAF4, DOCK7, ABCD1, PFKFB3, SNRPD3, S100Z, SDCBP, PGM2L1, SHLD1, CDC123, RBM38, DYNC1I2, ORAI2, NECAB3, SUPT16H, PLIN3, COPS4, DDX39B, CSGALNACT1, PXK, ZBTB16, CEP170, PHF10, ZFPM1, RGS10, MXI1, FBXL12, RNF181, ANAPC10, KIF26B, SMC2, ETHE1, BZW2, AGPAT4, CDKN2A, PPP1R14B, IK, SMC1A, EXOSC5, TIPE2, ANXA7, DBN1, EIF5AL1, SKIC8, MTERF4, SRP54, NAMPT, HPRT1, CTDSP2, MAP4K4, TPR, CD5, SERPINF1, CCDC74A, CLCN3, EEPD1, CCR7, FRG1, DYNLRB1, B3GALT6, ARL4C, PDCD2L, GPR183, FBLN2, ARPC5, SLC25A23, RFXANK, TIMP1, SNX2, GUCY1A1, AKAP12, YY1, DEXI, HBA1, MAP7D3, EMP3, ATP6V0B, ARID5B, ENO1, HDAC4, TCF7, RFC2, ABHD17A, SYF2, MTHFD2L, NOB1, VASH1, NOL7, LACTB, COMMD3, PDCD7, PAIP2, TRAPPC10, MCM5, CMTM8, TNFSF10, CARD19, CEP57, WARS1, MAGED1, DMAC2L, TPRKB, PRPF31, CDC34, NDUFB6, HDAC2, KLRG1, FIS1, N4BP1, CLEC11A, NDUFA6, MARCKS, SLX9, SAP30L, TRUB2, INO80, SWI5, MAGI3, MFAP4, STK40, DIP2B, H2AC6, E2F1, THOC5, COX5A, EIF4A3, H1-3, CTR9, MAP3K1, AIMP1, MACO1, CCT5, MARK4, CYSLTR1, ACTR10, CD68, UQCRH, KDSR, HDGFL2, OLA1, MACROD1, GTF2B, ECH1, ADRM1, GRAMD1B, PDE3B, PSMC3, VPS35, HBG2, SOX12, XRN2, PCNA, COPB1, UBFD1, LEO1, ZMAT5, POLR2H, NONO, IFI27L1, DUSP11, RPUSD3, CLPTM1L, PSMB6, PRDX1, VKORC1L1, TBC1D7, KCNMB4, ABHD17B, RMI2, ICA1L, CCDC43, NOC4L, TIMP2, NMI, PSMC5, SAMM50, MAST4, SLC25A13, UBAP2, SLC7A6OS, KIAA0586, RRP1B, HPGDS, CTNNAL1, RPP40, TBXAS1, GNL3, KRR1, CDCA7L, FAF2, CPNE1, CALD1, ITGB1, PTPRK, P2RY8, EIF4EBP1, THOC7, CHST15, PRDX6, PIAS2, NDUFA12, HRAS, TCF4, ATXN7L3B, AP2M1, ADH5, PHB1, MAL, CCDC174, LXN, RMDN1, ESD, CHMP4B, THUMPD2, PUSL1, GPN1, MTX2, PSMB7, CCNB1, PSMC4, NCBP3, TERF2, GRK5, GINS2, MCUR1, VAT1, MTHFD1L, ATOX1, PSMD8, UTP11, COA4, CCDC167, RRBP1, PACC1, TMEM156, SMIM19, EIF2AK4, BRD7, TRIOBP, NDN, RP9, NPTX1, LTA, HNRNPD, GAR1, TMEM70, WASHC3, PWP1, GNG11, GK, UQCRC2, DCPH1, CCDC86, WDR46, CRIPT, TBL1X, CARHSP1, EIF3M, UPP1, MAD2L1BP, PGD, NKAP, COA3, ATP6AP2, CENPK, GEMIN6, GPX7, MAML3, CACYBP, TM4SF1, PSMB5, CITED4, NIP7, ANP32B, TNFRSF12A, LZIC, TFAM, EIF2S2, MCM4, SEC11A, H2AC11, SRPK1, SAP30, AHCYL1, LRPAP1, RNF141, PMF1, CEMIP2, RUVBL1, PLAC8, MTX1, CLPX, AKR7A2, LAMTOR2, ACBD3, CHI3L2, EPHA4, FUT8, GPKOW, EZH2, EIF3B, GSTZ1, RCC1L, CFAP36, CDC40, NDC80, EIF3J, ING2, GALNT1, FIP1L1, CD38, SMARCAL1, PFDN4, TAGLN2, IFNGR2, OCIAD1, CAMK4, FADS1, PPP2R2D, REST, HOOK1, MORN2, DCAF13, DLL1, EZR, SESTD1, RRP1, MFHAS1, NSMCE1, ZNF649, ATP6V0D1, ZNF787, PSD, ZNF462, XXYLT1, PSMG2, ENDOG, ATAD3A, PAK1IP1, MSH6, MBOAT2, MLEC, KIF2A, PSMD4, PSMD11, RASGRP1, TTL, MCAT, TMEM223, UPF1, GAB2, LAMTOR5, GSPT2, MBD2, YBEY, PSMB4, AIMP2, JOSD1, QPRT, NDUFA8, SNRPB, BARD1, SNRPE, EVA1A, ERMP1, RCOR1, VMAC, NFE2L3, PTRH1, ACAT2, TTC1, CCT7, GEMIN2, MYL6B, CINP, SLC25A12, CCDC92, SRP72, DCN, RAP2A, SSBP2, KCMF1, JAG1, PARVB, PRMT5, LRRC75A, TXN, JAGN1, PLEKHO1, PDE4D, PAWR, CD44, DNAJC15, IL9R, SRSF9, ZNF93, EFL1, PPM1G, SPINDOC, TNFSF11, HSBP1, CPNE7, WDR18, ZNF154, RAD21, SSR3, GYPC, SNRPF, C1GALT1C1, YTHDF1, DUSP4, FLYWCH2, BTF3L4, MAPK3, BDH2, BCL3, EIF5A, FBLN1, CHD1L, LRRC2, METAP2, SNRNP25, SLFN5, COPRS, METTL5, PSMD13, SRRD, PPP1R7, EEF1AKMT1, METTL13, HELLS, ZNHIT3, POLR1H, EAPP, BASP1, PDCD6, BEX4, ACADS, PKIG, ASCC1, SEC11C, ZC3H18, NT5C3B, MPZL1, PDXK, CCDC28B, SCNM1, MCUB, STOML2, PDRG1, NCAPD2, AHSA1, NUCLEOLIN, ZCRB1, FAM117B, TIMM10, CENPH, LZTFL1, CTSB, SIAH3, TTC7A, NUDT16L1, TRAT1, ELP5, TXNL4A, MPC2, BYSL, SATB1, TTF1, BCL7C, APBB1IP, LDAH, GLRX5, NTAN1, PGLS, MIS18A, TAGLN, CDK2AP1, SRR, PLAG1, CHMP2B, PPP1R12A, UROD, H1-4, SNF8, ATP1B3, DERA, NDUFS3, COPS3, MAP3K12, PAPSS1, CCDC102A, YWHAB, TMEM238, NECAP2, DNAJC21, STAP1, WASF2, HGSNAT, NQO2, ATP6V1D, TPRN, LARP1B, TRAPPC4, UBE2L6, PHGDH, TRAPPC2B, CPOX, WBP4, PGP, ZNF677, PCCB, ADAMTS6, ESR2, NLE1, AIFM1, FRAT1, NCKAP5L, POLR2G, ACOT13, ARFGAP3, DMAC2, RALBP1, TYMS, MLLT11, RIOK3, SMAP1, CREM, PPP2CB, NUP42, STC1, PSMA7, HBP1, ATP5F1C, BMP2K, SYNJ2, STAM, HACD3, MMP1, EXOSC9, ZC3H13, QKI, MXD4, APEX1, MDH2, UBL7, GNG4, SNRPC, HMCES, SCFD1, GKAP1, CD81, GCSH, HMG20B, DYNLT2B, SLC25A33, CD40LG, WDR43, AIF1, RAD18, TACO1, SPON1, RAI1, CIRSR, THAP4, ABCG1, ENY2, PCLAF, TIAM1, COPS5, MRFAP1, TLE5, ASMTL, CIAPIN1, NUP37, MYDGF, RAN, PSMD10, SUPT4H1, LAIR2, NOAZFP, SDHB, XRCC5, H2AC8, PDAP1, DNAH14, IGFBP2, ZNF775, TMEM204, EEF1AKMT4, OSER1, RMI1, ZNF593, PRPF4, CBR3, GIMAP7, ILK, COPZ1, BEX3, DNAJC8, KCTD20, THUMPD3, SMARCC1, GMFG, IMMT, UBXN4, CENPB, SNAP29, CCNY, PBDC1, FAM216A, MMUT, TMEM41B, EXOC3, MAFG, NDUFB10, CSNK2B, LPAR6, HDHD5, PTOV1, NFRKB, TOP1, GTF3C4, TESK1, SEPHS1, FLNB, MED8, ANKRD26, BOD1L1, BNIP3L, LDHB, TMED3, TESPA1, ZMAT2, CERS6, FKBP3, IRF2, SWAP70, NTHL1, PSMD1, UPF3A, UBAC1, NOL11, SSBP1, PTDSS2, ECI1, PIN4, TXNRD1, TIPIN, IKBKE, EVA1C, DPF3, UBE2S, ARPC3, ILF2, COQ5, HMGN5, HAUS1, IFT22, ZNF667, TPGS1, CTPS1, ATP11A, ZNF771, VDAC1, DCTN2, MTPN, EIF4E2, SCRN1, HBA2, S100A11, LDHA, AAMP, OSBP, TTR, SUCLG1, PHF19, CDCA7, PSMB2, KLF3, TRIP4, TFDP2, RPTOR, CLTA, ITGA2, G6PD, RBX1, TMEM14C, RTRAF, DNPH1, PALLD, RTCB, RABAC1, PDE7B, MDH1, CDK2, TSFM, MPND, PRDX2, LDB1, ASAH1, NFKB1, GEMIN8, NDUFB3, ORAI1, BPHL, RAP2B, SLC66A2, GNAS, ERN1, N4BP2, CWC27, PSMA4, GMNN, MAD2L1, CENPW, TLR6, CTU2, MED27, NUMA1, MAP3K20, CCM2, POLR1G, UQCRFS1, TCEAL9, FOXK2, HDGF, FAAH2, DCTN3, TRAPPC2L, CXCL8, IER5L, CTNNBL1, ANTXR2, GHITM, PGAM5, RRAGC, IKZF4, TIMM50, ANXA1, EXOSC7, PHAX, CLSPN, ATP5PB, MCM6, NBEAL1, SP140L, MAPK9, PDCD4, LPXN, NDUFAB1, GNAI2, TXNL1, HADH, HEBP2, CASP9, OXSM, SNX4, ZWINT, MGST2, POLD3, RETREG1, HSDL2, TRMT6, NOP56, PPIB, RAMP1, CCDC34, LAP3, RFX2, SINHCAF, BOP1, CENPF, GATD3, SNN, RCN1, FRAT2, SMC4, TIMM13, NUDCD1, COQ3, DAAM1, SFT2D3, AHI1, VPS25, SCCPDH, TPM2, HILPDA, AVEN, CCT6A, DCTPP1, TMEM102, MRTO4, NEK1, CCT2, PWWP2B, RPA3, MAZ, SCD, TFPI, PRDX5, RBP1, RCAN1, SLC35D2, MAIP1, DEAF1, POMP, USF1, OTUD7A, WDR12, ITPA, IGF2BP2, GAD1, PIGX, IL23A, ZNHIT1, TIPRL, LRRC8D, CAPNS1, UBN1, LDB2, PPIL4, NASP, STK24, GRAP, AHRR, IRAK2, PSMA2, TALDO1, FLII, VEGFB, MXRA7, ZNF200, NEK6, GLB1, PSMD6, GNL2, VPS28, TAF15, ZNF439, PI4K2A, PHB2, LRRFIP2, PLEKHA5, RNF7, E2F3, TOMM40, AP2S1, CCAR1, HSDL1, PHACTR2, CD59, FAM50B, PHC2, TUBA1C, ACAA2, MZT2B, PARK7, DENND5A, ZNF85, ST6GAL1, PYCARD, SEC61B, PTRHD1, GTF2F2, PRKDC, CCR4, UBE2H, RPAP2, IGBP1, TPGS2, DHRS3, NDUFC2, MALSU1, TMOD3, ZSWIM7, RASSF2, MCM2, MFSD12, NTS, RPP30, BACH2, QTRT2, POLR2E, RRP36, SLC25A5, CRCP, RGCC, LPCAT2, CORO1B, CTSL, UFD1, TGS1, MEX3D, COQ9, ATXN7L1, FARP1, SAMD3, GNG5, MARCKSL1, SELENON, PGM1, LST1, PPIF, EXTL2, CCDC71L, CCDC127, REXO2, MDK, THRAP3, ECHS1, RALGPS2, TSNAX, TXNDC17, ACTN1, LMNB1, ENTR1, RHOBTB3, P2RY14, MPG, ZNF358, APP, ATP5PF, MACROH2A1, TOR2A, MRGBP, HDAC1, EPRS1, HINT2, GLRX3, LEF1, NDUFB11, DNAJC1, CCT3, GNA12, SUMO4, TMEM186, FADD, UTP14A, UTP6, ANP32A, SNU13, OSTC, ISCA1, CDC5L, BORCS7, CCT8, TARS1, HPGD, SLC5A3, ATF7IP2, PCMT1, NR3C1, HSP90AA1, KIAA1143, CTDNEP1, PSMB1, TIPARP, TP53I3, TTC9, UTP18, RIOK1, TGFBI, GNPDA1, ARL3, UBE2T, GTPBP8, BRI3, DDX46, CETN2, ZNF704, PCID2, MGAT4B, PPAT, IFT57, LIMS2, NT5DC2, PSMB3, FBXO45, EIF2S1, MTCH2, ETFB, ATP5F1A, WDR48, DDX49, XPA, PPP1R35, ZMYND19, GRK4, SLTM, RFNG, AHCY, YARS1, ANKRD11, AQP3, TAPT1, SLC3A2, TMEM39B, RAE1, COA6, IFT43, UBE2R2, PHF6, NDUFS1, STMN1, SIKE1, CEP41, YIPF5, IQGAP2, GSPT1, ZNF22, BCKDHB, TEX30, DCTN6, SHMT2, UMPS, UBE2F, RTP4, MEAK7, TBC1D15, ICOS, WDR3, MCM3, TRIM28, ASPH, IARS2, SLC16A1, PARP1, TRMT10C, MORC3, NIF3L1, GADD45A, ZNF222, RBBP7, GADD45G, HSP90AB1, YPEL3, NIFK, BCL11A, CKB, XRCC6, PSMC2, FAH, CIAO2A, ADAM19, PPA1, EGLN3, IMPDH2, PSME2, DAD1, DHX40, CBX1, CUX1, PGM2, RAB33A, MOB2, NKAPD1, ERI3, CRNKL1, ZNF883, IFNGR1, ERCC2, NDUFA10, COMMD4, DEGS1, GPN3, ATP5F1B, UBR7, IGF1R, S1PR4, CDT1, SYNGR1, NUDT1, KRT1, ACTR6, YBX3, DARS1, PGAM1

Column: NIHMS2017679-supplement-21.xlsx-Neonatal_upregulated-Table_S9_Upregulated_genes_of_memory_T_cells_in_neonatal_samples
Genes (915): TCP11L2, HEATR1, SMAD7, KLF3, SELENOI, NIPBL, GK5, DMAC2L, CZIB, AKT3, STAT5B, NSUN6, CNPY4, ZBTB37, PPIP5K2, MIS18BP1, MNT, CCR7, POLR3A, TLK2, UBR4, STAT2, PRRC2B, IFT88, FBRSL1, RNPC3, CBLL1, RELCH, MYEF2, BAZ2B, ZNF354B, FHIP2A, MAP3K2, PLCB1, ALMS1, UBR2, ZNF92, PRKAB2, TIAM1, GPATCH2L, LDB1, ANKLE2, TEFM, IGF2R, NKTR, CEP295, EEF1G, VPS13D, S1PR3, ATP6V0C, RGPD5, ANKRD11, ARHGAP5, SLFN13, GPS2, SLC20A2, KLHL3, SEPTIN1, PCMTD1, ARFGEF1, HSDL1, TBC1D15, SETD2, RABGAP1, CEP44, AGO1, ESCO1, CDK5RAP2, DHX33, SF3B1, ZNF638, ZNF655, ZMYM4, ETS1, UBN2, RELL1, EDRF1, SKI, DHX40, TRAPPC10, POLG2, ZNF107, JAK2, CCZ1B, BICD2, SOS1, UHRF2, PPP6R3, TFRC, MON2, MOGS, CHD2, AKAP11, TLE4, ADAM19, ZMYM6, ATAD5, BPNT2, NFATC2IP, MTURN, PRKX, CASP8, KDM3A, HEATR5A, ZXDC, AHI1, KRT18, CEP95, ZNRF2, SLC66A3, SCRN1, SLC4A7, AK9, PLEKHM2, ACTN1, SHFL, TRPM7, CIAO2B, ITGB1, PAXBP1, SACS, BICDL1, XRN1, TMCC1, R3HCC1L, TTC4, ZNF585A, RBM26, PANK3, STRN, EDEM1, VSTM4, SMC4, SLCO4A1, OBI1, CD46, TMEM41B, EZH1, TMEM245, RUFY2, PAGR1, NPLOC4, BCKDHA, FAR1, MSL3, GOLGA8A, AP3M2, BLM, DYNC1H1, SYVN1, MLXIP, BPTF, PRKDC, VPS13A, TBC1D22A, ZNF780B, TMEM259, KIAA0232, ARHGEF7, HBA2, RAMAC, GOLGA8B, CASD1, NBPF19, PIBF1, NELL2, CDC14A, ZNRD2, DNAJC16, CCL2, SMARCE1, MED13L, INO80B, CSPP1, SPEN, TASOR2, SELL, PCNT, PEX1, ASH1L, RAB11FIP2, MROH1, MAST4, MSH6, CDK5R1, SLC25A36, P2RY1, TNRC6A, IRS2, AGO2, SHPRH, ZNF141, KLF7, KIAA0586, LRRC2, BCL6, AP1G1, DGKE, ATP10A, RAPGEF6, EXOC1, RPGR, OGT, CLIP4, TSC1, IL4R, PRDM2, ZNF808, TENT4A, DGKH, LARP4B, PMM2, HBS1L, MT1H, HMOX1, GAPVD1, KMT2B, SMG6, NUP205, SFN, CEP192, BDP1, ATP9B, FMNL3, PIAS2, SLC38A1, IGF1R, IRF4, ZNF451, ATR, DDI2, GOLGA3, USP12, DNM1L, LMNA, MARF1, CDYL, TET3, SIK3, PPIL2, GOLGA1, SUN1, OSBP, RNF169, CALCOCO1, CCSER2, ITGA4, TTC21B, PWWP3A, SWT1, PKN2, ARL5B, ZMIZ2, LOC102724023, ZNF280D, SLC7A1, NSD2, MAPK8, HDLBP, MDN1, HEATR5B, LPGAT1, WSB1, STARD9, IGFLR1, CLN3, WDFY2, ATM, ARRDC2, LUC7L, MRTFA, CNNM3, DYRK1A, TBL1X, SLC11A2, SLC5A3, SETD1B, ZDBF2, MOB1B, TM9SF3, SCAF8, NUFIP2, PINX1, KLHL24, TAB3, TUG1, LEMD3, SPTBN1, CCNL2, NOP2, PCNX4, ADGRG6, ZMYM2, CCNJL, PDK1, SNX25, PKIA, MPRIP, RFX2, RNF216, KIF27, ITPR2, NCKAP1, NPIPB5, BRWD3, MOSMO, FOCAD, CTNNAL1, MGA, SNX9, PCNX2, PGM2L1, RNMT, HAPLN3, MAN2A1, SARNP, CXCL8, VPS50, ZNF525, NOC3L, EDEM3, POLR2J3, USP24, ATP13A3, NEK1, SP3, KLHL6, SMCHD1, BRD1, IFT80, ZNHIT6, SENP7, FNBP4, TYW5, IL7R, EEIG2, SPAST, KDM7A, PCNX3, ERCC5, PTBP2, RBM27, SGSM2, HIP1R, BACH1, LENG8, RRM2B, CEP152, ZBTB40, ATG14, GSDMB, ZNF518B, KLF2, ZNF33A, ZNF91, KIFC3, CHML, NECTIN3, MTLN, RRBP1, RWDD3, PARP14, ZNF891, ATP2A2, PCMTD2, BCL2L11, ZEB1, DYNC1LI2, TRIM52, TOMM6, TAOK1, ANKHD1, MCM9, MICOS10, RAPGEF1, E2F3, PJA2, RORA, LRIG1, CNOT6L, WASHC4, CCDC141, RO60, LFNG, SZT2, PLAAT3, BACH2, ZDHHC5, ELK3, SYNE2, MYO5A, USP34, GNL3L, STIM2, IKZF2, N4BP2, KRT19, TNFRSF25, COA8, TET2, UBR3, TTLL5, PRP4K, S100A9, RFX7, DOCK9, FBXO38, CCDC82, SOS2, SAMD4B, RIF1, RNF19A, GAB2, ATG2B, EPB41, MED14, SRCAP, SMAD3, GTF3C4, GOLGA2, PLSCR3, DMTF1, ANKRD36, AHCTF1, TUT4, ZNF267, USP3, TNFRSF18, CENATAC, DENND5A, VPS13C, UBR5, ANK3, TRAPPC5, NAIP, SLFN12L, SMAD5, PTAR1, TASOR, CHD8, POMT1, DYNC2I1, RBM12B, PAWR, STK11, ATXN7, ZNF506, ERC1, ATE1, EPHA4, BLTP3B, LCOR, MFHAS1, UNKL, CA5B, WBP1, LTN1, HELZ, KIDINS220, EMSY, CEP170, PIK3C3, CERT1, AGFG1, STK38, ABCA7, MBOAT1, PRORP, ERBIN, HBA1, ZNF704, DDHD1, ZRANB1, RBM5, CPLANE1, ZNF699, SSH1, KAT6B, ZNF100, NR2C1, PRR5L, SMARCAD1, LNPEP, TPP2, HMGCR, SPAG9, SEPTIN9, NHLRC2, PRKD3, ZBTB18, INO80D, KAT6A, PHF12, THEM4, WDR7, FLNA, NUP42, LPCAT2, LGALS3, BLTP2, ZNF43, SEC14L1, NFAT5, UTP20, RALGPS2, ULK4, MICOS13, PPP1R12B, ARFGEF2, ECPAS, COPA, PHACTR2, MAVS, GPATCH2, PCNX1, NBPF12, ZNF316, USP9X, HIVEP1, NCAPD3, GOLGA4, ZNF207, DENND10, SPTAN1, TCAF2, DHX57, PDE4D, REV3L, CCNG2, TMEM238, ZNF302, CHD7, SLC9D1, ZNF66, SEPTIN2, CPAP, SLCO3A1, GTF3C3, MAP3K3, CDK13, KLRK1, RBM33, MBNL2, GALNT2, ZNF507, SEL1L, SKIL, ZFHX3, DENND11, SCML1, GET3, HTT, DDX17, LCORL, DGKA, TLR6, NUMA1, NFE2L3, BIRC6, ZDHHC17, RIMKLB, ARHGAP21, ANKRD52, NDST2, ZBTB24, PDE3B, HBB, MGAT5, ZNF875, MAFG, PCM1, DUSP16, CTC1, MRE11, ZNF410, ZNF749, TRIM23, KMT2D, STAM, KDM5B, DDX42, ZNF292, CENPC, NIBAN1, ZNF26, MYO9A, SLC12A6, IPO8, CASK, WDR11, P2RY14, GARRE1, TRIM33, ATP11B, UPK3BL1, B3GALNT2, SLC1A4, POU2F1, TANC2, SLC36A4, PRXL2C, TRDMT1, CPEB2, STAM2, DDX39B, RTTN, ARID1B, KRT20, HDAC8, SIN3B, MFGE8, MAP3K1, SMURF2, GTF2I, ITGAV, TRIP12, CSNK1E, MEF2A, SPPL2B, ADAT2, KMT2A, UBE2V1, ATL2, SLC7A11, SIPA1L1, CSNK1G3, CREBZF, MYSM1, YPEL3, PPP6R2, ZNF736, ZNF8, TRRAP, DNAJC13, DLL1, SRGAP2, HYOU1, MAGI3, GCN1, LRRC8D, LRP8, BMP2K, UVSSA, KLHL5, HECTD4, HERC1, SLC25A16, PSEN1, RBAK, ARID2, CCNT2, BRCA2, DHX32, SETX, AP1AR, SPICE1, KLRC3, CEP350, CLASP1, PABPN1, BTAF1, CSGALNACT2, BOD1L1, NFXL1, MIB1, MTOR, BLK, ATP7A, NBEAL2, CHD6, NRIP1, BOLA2, MAP3K4, SMG1, PHF10, PRR14L, CEMIP2, APC, ZFC3H1, ZNF326, PLAAT4, TMEM35B, WDR70, PIEZO1, PASK, FIGNL1, GNG10, DVL3, BLTP1, GNPTAB, TNPO2, SLC6A6, WRN, NF1, ABHD5, CCDC88A, SLC38A2, ZNF667, ZNF407, CIAO2A, STXBP5, SULF2, AGTPBP1, SESTD1, TMEM131, TTN, SEPTIN11, MAML2, SH2D1B, RESF1, AGO4, ZNF266, RHOQ, BCLAF3, RC3H1, GET1, HIPK2, RB1CC1, ANKAR, BRWD1, ANTKMT, MIA3, RALGAPA2, RLIM, CHM, ZNF708, FAM174C, NUP153, SORL1, DHDDS, DENND4A, CSNK1G2, CERS6, SEPTIN7, UBE2G2, HMGXB3, THOC1, FURIN, PSME4, VPS39, SH3PXD2A, TUBGCP6, ODF2L, PDE7B, RASA3, PLEC, FAM107B, ERCC6, IPO7, PAM16, TRIM73, NSUN3, BTBD7, ADK, OTUD7A, N4BP1, NSF, ITPRID2, NR2C2, RNF168, SLC35F5, MBTD1, PIKFYVE, NPIPB4, MAPK8IP3, TMED8, SBNO2, HERC2, ANKRD36C, AFF3, RTKN2, KDM6A, PPP2R5C, FAM91A1, PLEKHM1, PRKCA, ZNF714, SMAD4, PHF21A, NCKAP5L, LARP4, FOXJ3, PPP4R1, MED13, BMPR2, KLRC4, WHAMM, CAMSAP1, NME2, ETV6, WDR19, GOLGB1, PIK3C2A, LUZP1, CNTRL, ZBED4, YPEL2, GLS, GIMAP5, MBTPS1, MKLN1, GTF3C1, AFF1, CSGALNACT1, SMAD2, EGLN2, HEXD, TAPT1, PKD1, ZBTB41, PURB, DMXL1, ATXN2, EPC2, ZNF605, AUTS2, HOXB3, TLE5, SUMO4, OTULIN, UGGT1, PEAK1, SUGP2, KIT, UTRN, GDAP2, PGGHG, RBIS, RNASEK, P2RY8, KDM5C, UBXN7, NLRC3, CLN8, ITGA5, LAYN, SPG7, MAN2A2, RAB4B, CD68, NAGLU, SMURF1, CUL3, PPP1R14B, USP53, ZGPAT, DICER1, DOP1B, PHTF2, ZNF765, ZZEF1, KMT2C, DNAJC10, NPC1, PHF3, FBXO45, ZNF37A, ZFYVE16, MED23, TEX10, GRK5, ESF1, PLEKHN1, MACF1, HIVEP2, ABHD16A, LUC7L3, PLCXD2, ATP8B4, ATOSA, LYST, NCOA7, TBL1XR1, FRYL, SLC60A2, ABCB1, CTDSPL2, TIPARP, SLC39A10, ATAD2B, FBXL4, TMEM161B, VPS13B, IVNS1ABP, MAF, OSBPL11, SFMBT1, WWC3, PLCG2, ZNF644, ENTPD4, CLCN7, CREBRF, RAD50, ZMYND19, NCS1, BMF, TTL, PHC3, PIK3CA, CMTR1, TSTD2, WDR90, LIME1, LGALS8, HBG2, SEPTIN6, APPL2, ULK1, STX2, TTF2, KLHL2, NCBP2AS2, ARAP2, CCL22

Column: NIHMS2017679-supplement-21.xlsx-pediatric_upregulated-Table_S9_Upregulated_genes_of_memory_T_cells_in_pediatric_samples
Genes (104): HES4, TFF3, FCRL6, PTMS, TNIP3, PTGER4, DONSON, PLEK, LGALS2, CD84, CD160, IFI6, MT1F, GZMK, PRAP1, XAF1, HCST, MUC2, ZFP36, RGS1, NAALADL1, FYB1, PLAAT2, FCRL3, IFI44L, OR2A25, CD48, FOS, CCL3L1, FABP6, DEFA5, HLA-DRB1, CCL4L2, DUSP1, GPR82, KLRC1, KLRC2, MX2, HLA-DMA, KLF9, HLA-DPB1, PPDPF, HLA-DPA1, ENTPD1, CRTAM, JUNB, SPRY1, ZFP36L2, ADRB1, GZMA, CXCL14, MT2A, PHGR1, P2RY11, HLA-DQB1, CD8B, ALDOB, SLC25A45, REG3A, KLRD1, RNF139, ADAMDEC1, FCGBP, LAG3, MT1G, FABP2, CCL4, SOCS3, NKG7, CD8A, ID2, PRDM1, DPEP1, APOB, CLCA1, NR4A2, CCL5, SLAMF7, HLA-DRA, PLA2G2A, SERPINA1, GUCA2A, GZMB, ZNF331, IFI44, GUCA2B, SPINK4, NCOR2, BEND7, IFI27, CST7, PRMT9, ZNF683, SELENOM, SELENOP, ZG16, TIGIT, DEFA6, OAS3, ADIRF, MT1E, CD69, CD52, DUSP2

Column: NIHMS2017679-supplement-21.xlsx-adult_upregulated-Table_S9_Upregulated_genes_of_memory_T_cells_in_adult_samples
Genes (165): ADIRF, CITED2, CD8A, CAPN2, LCT, CGAS, KLRC3, LGALS1, FBP1, HSPA1B, ICAM1, VSIR, ADRB2, SLC66A3, DNAJB1, PRF1, SLC25A4, PTGR1, PRDM1, PRAP1, RBP2, TNF, JUN, PERP, IFITM1, CD2, CA10, SLC5A1, SI, APBA2, ANPEP, SIT1, CD9, ELL2, GBP5, S100A4, CAPG, DEDD2, TUBA4A, PLAAT3, ZFYVE28, RGS2, APOA1, RBKS, CCR5, MYL12A, LIPA, SELENOM, FKBP11, TPD52, APOA4, ZNF10, CASP1, PECAM1, CCL5, DNAJB4, SPINK2, BAIAP2, CDHR5, FOSB, ALOX5AP, TMPRSS15, TIFA, LGALS4, RIPK2, PTGDR, SERPINH1, TBX21, SORBS3, PPP2R2B, NLRP6, ID1, CMPK1, CSF1, GFPT2, PPT1, KIF21A, BAG3, TNFSF9, TMEM14A, TSPO, CD48, NT5E, EPAS1, ANKRD37, KLRD1, STOM, ALDOB, JUNB, LY9, PIGR, MLF1, FABP1, KRT86, PTGER2, CTSW, GZMH, GZMA, MYLIP, DDX3Y, CEACAM21, PLXDC1, AKR1B10, AGTRAP, MIF, SMIM24, HSPA2, IFNG, OLFM4, HCST, SLC25A24, ZBTB38, HLA-DPA1, EGR1, CD70, FKBP4, SLC14A1, AKR7A3, ZBP1, DUSP1, TNIP3, NR4A1, CD160, NGRN, KLRC1, CD101, SMAGP, RHOB, SIRAL2, TPRG1, AREG, GZMB, PHYH, HSPA6, CBR1, CYP3A5, DOK2, PTPRCAP, CRIP1, NCF4, HSPA1A, SLC25A25, FOS, DNAJA4, CYP51A1, HSPH1, HS3ST3B1, CDKN1A, ZFAND2A, CD8B, TSPAN8, ATP6V0C, GPR34, IGFBP3, KCNA3, ATF3, PPP1R15A, ALDH1A1, REG1A, LAG3, HOPX, DMBT1, SESN2, SLC26A3, HSPB1
